Paper: PMC5381275
Source: Rummagene, which extracts columns of genes from supplementary tables. Genes are given as human symbols even where the study used another organism, and not in the table's order.

Column: v1.xml-Table_1-Closest_Gene
Genes (21): THSD4 ARMC2 GSTCD ADAM19 DSP SFTPD ADGRG6 FAM13A CYP2A6 RARB HHIP TGFB2 HTR4 TET2 CFDP1 RIN3 CHRNA5 PID1 AGER EEFSEC MTCL1
